Source: Rummagene, which extracts columns of genes from supplementary tables. Genes are given as human symbols even where the study used another organism, and not in the table's order.

Genes (14): MAN2B1 HPRT1 SELENOH ZRANB2 GTF2F2 RPS9 UBE2E1 EIF3E CKAP4 RTF1 ANP32B PSMD7 GGH ALDH18A1
Column: pone.0104563.s003.doc-0-Target_DNA
Caption: Agilent Technologies. DNA primer pairs and conditions used to amplify mRNA are compiled in **Table S1**  DNA primers (F: forward; R: reverse) and conditions used to amplify mRNA and promoter fragments. (DOC)  Click here for additional data file

Genes (13): MAN2B1 RPS9 IFIT2 PSMD7 GTF2F1 ZRANB2 ISG15 GGH GTF2F2 ANP32B IFIT3 IFIT1 CKAP4
Column: pone.0104563.pdf-2-Unnamed_3

Paper: PMC4130549
